Paper: PMC12117358
Source: Rummagene, which extracts columns of genes from supplementary tables. Genes are given as human symbols even where the study used another organism, and not in the table's order.

Column: ol-30-01-15100.nxml-Table_I-DUBs
Genes (8): CYLD, OTUB1, OTUB2, UCHL1, USP14, USP17L2, USP44, USP9X

Column: ol-30-01-15100.nxml-Table_I-Substrate
Genes (11): CD274, HEXIM1, MCL1, PDLIM7, PFKL, RACK1, SLC7A11, SNAI1, STAT1, STING1, TGFBR1
